Paper: PMC5113913
Source: Rummagene, which extracts columns of genes from supplementary tables. Genes are given as human symbols even where the study used another organism, and not in the table's order.

Column: ott-9-6921.nxml--Gene_symbol
Caption: In this context, four genes were found to be downregulated and eleven were upregulated (**Table 1**)  Fold regulations of statistically relevant data obtained in the apoptosis PCR arrayTRAILNOD1CASP8FASCASP1CARD8TP53BP2BAG1BIRC3NAIPCARD6BNIP2BAK1TNFTP53
Genes (15): CARD8, CARD6, CASP8, NAIP, CASP1, BNIP2, TNFSF10, FAS, BAG1, TP53, TNF, BAK1, NOD1, BIRC3, TP53BP2
